Source: Rummagene, which extracts columns of genes from supplementary tables. Genes are given as human symbols even where the study used another organism, and not in the table's order.

Genes (635): AARS1 ACAA2 ACADVL ACAT1 ACLY ACO2 ACOT13 ACOT7 ACP1 ACTC1 ACTG1 ACTN4 ACTR2 AFG3L2 AGL AGO2 AHCY AHCYL1 AHNAK AHSA1 AIFM1 AIMP1 AIP ALDOA ALDOC ANP32A ANXA1 ANXA2 ANXA5 ANXA6 AP2A1 AP2B1 AP2S1 APEX1 APRT ARCN1 ARF3 ARF4 ARF6 ARGLU1 ARID3A ARID3B ARL1 ARL6IP5 ARPC2 ARPC3 ARPC4 ASNS ATAD3A ATIC ATP1A1 ATP2A2 ATP2B4 ATP5F1A ATP5F1B ATP5F1C ATP5F1D ATP5ME ATP5MF-PTCD1 ATP5MG ATP5PD ATP5PO ATP6V1A ATXN2L AZGP1 B2M BABAM1 BAX BCLAF1 BDH1 C9 CAD CAND1 CANX CAPN1 CAPN2 CAPRIN1 CAPZB CASP14 CASP3 CAT CCAR2 CCDC50 CCDC6 CCDC9B CCT3 CCT4 CCT5 CCT6A CCT7 CCT8 CDC42 CDIPT CFL1 CHAF1B CHTOP CISD1 CLIC1 CLTC CNN2 CNOT1 COL1A1 COL1A2 COPA COPB1 COPB2 COPG1 CORO1A CORO7 COTL1 COX4I1 COX6C COXFA4 CPNE1 CPOX CPPED1 CPSF2 CSDE1 CSE1L CTPS1 CTSA CTSC DDB1 DDOST DDT DDX1 DDX17 DDX3X DDX5 DGLUCY DHRS4 DHX15 DHX30 DHX9 DIAPH1 DLAT DNAJB11 DNM2 DOCK2 DOK1 DPYSL2 DSG1 DYNC1H1 ECH1 EDC3 EEF1A1 EEF1E1 EEF2 EFHD2 EFTUD2 EHD1 EIF2S1 EIF3A EIF3B EIF3CL EIF3F EIF3G EIF3H EIF3I EIF3L EIF4A2 EIF4A3 EIF4G1 EIF5A ELAVL1 ELMO1 ELOB ELOC EMD ENO1 EPRS1 ERH ERP44 ESYT1 ESYT2 ETV6 EZR FABP5 FAM162A FARSA FARSB FASN FERMT3 FIS1 FLNA FMNL1 FMR1 FN1 FTH1 FTL FXR1 FXR2 G3BP1 G3BP2 GAB2 GAB3 GALK1 GANAB GAPDH GART GBP2 GBP5 GCN1 GLB1 GLG1 GMFB GMFG GNAI2 GNB1 GOT2 GPD2 GPI GPRIN3 GRB2 GRN GSPT1 GSTP1 GTF2I GYG1 GYS1 H1-3 H1-4 H2BC18 H3-3B H4C1 HADHA HBG1 HCFC1 HCLS1 HDAC2 HIGD1A HK1 HK2 HLA-A HLA-B HLA-C HLA-DQA1 HLA-DQB1 HLA-DRA HLA-E HMGB1 HMGB2 HNRNPA0 HNRNPA1 HNRNPA2B1 HNRNPAB HNRNPC HNRNPD HNRNPH1 HNRNPK HNRNPL HNRNPM HNRNPU HNRNPUL1 HNRNPUL2 HSD17B4 HSP90AA1 HSP90AB1 HSP90B1 HSPA1A HSPA4 HSPA5 HSPA6 HSPA8 HSPA9 HSPD1 HSPE1 HSPH1 HUWE1 IARS1 IARS2 ICAM3 IDH3B IDH3G IFI16 IFITM2 IGLL5 IKZF1 ILF2 ILF3 IMMT IPO5 IQGAP1 IQGAP2 IRF2BP1 ISG15 IST1 ITCH ITGB7 KARS1 KATNAL2 KEAP1 KHSRP KIF23 KIF2A KIF5B KPNB1 LAMP1 LAMP2 LARP4B LARS1 LASP1 LCN1 LCP1 LDHA LDHB LETM1 LGALS1 LGALS3 LGALS8 LMNA LMNB1 LONP1 LRPPRC LSM14A LTF LYZ MAGOHB MAP4 MAPK1 MATR3 MBNL1 MCM2 MCM3 MCM4 MCM5 MCM6 MCM7 MDH1 MDH2 ME2 MGST3 MIF MOV10 MRPL21 MRPS14 MSH2 MSN MT-CO2 MTHFD1 MVP MYH14 MYH9 MYL12A MYL6 MYO1G NARS1 NASP NCKAP1L NDUFA13 NDUFA6 NDUFB4 NDUFS7 NEDD4 NEK9 NME1 NME1-NME2 NNT NOMO2 NONO NPEPPS NPM1 NRBF2 NSUN2 NUCLEOLIN OGDH OPA1 OXSR1 P4HB PABPC1 PABPC4 PABPN1 PAK2 PARP1 PCBP1 PCBP2 PCK2 PCNA PDCD6IP PDHA1 PDHB PDIA3 PDIA4 PDIA6 PDLIM5 PEDS1 PFKP PFN1 PGAM1 PGAM5 PGK1 PHB1 PHB2 PHKB PIK3CA PIK3CB PIK3CD PIK3R1 PIK3R2 PITRM1 PKM PLEC PNP PPA1 PPFIA1 PPIA PPIH PPP1CA PPP2CB PPP2R1A PRDM1 PRDM2 PRDX1 PRDX2 PRDX3 PRDX5 PRKACA PRKDC PRPS1 PRRC2C PSMA1 PSMB2 PSMB6 PSMB8 PSMB9 PSMD2 PSMD3 PSME1 PSME2 PSPC1 PTBP1 PTMA PTPN11 PTPN2 PTPRC PUM1 PUM2 PURA PURB PYGB RAC2 RACK1 RAD50 RAN RANBP9 RAP1B RAP1GDS1 RARS1 RASAL3 RBM14 RECQL REEP5 RFWD3 RHOA RNF213 RO60 RPA1 RPL10 RPL12 RPL13 RPL17 RPL19 RPL21 RPL22 RPL23 RPL27 RPL27A RPL28 RPL3 RPL30 RPL31 RPL34 RPL35A RPL36AL RPL37A RPL38 RPL4 RPL7 RPL7A RPLP0 RPLP2 RPN1 RPN2 RPS10 RPS11 RPS12 RPS13 RPS14 RPS15A RPS16 RPS17 RPS18 RPS19 RPS2 RPS20 RPS21 RPS23 RPS25 RPS26 RPS27 RPS27A RPS27L RPS28 RPS3 RPS3A RPS4X RPS5 RPS6 RPS6KA5 RPS7 RPS9 RPSA S100A4 S100A7 SAP18 SARNP SCP2 SDHA SEC24C SEC61A1 SEC61B SERPINB1 SERPINC1 SET SF1 SF3B1 SFPQ SFXN1 SH3BGRL SHKBP1 SLC16A1 SLC1A4 SLC1A5 SLC25A1 SLC25A11 SLC25A12 SLC25A13 SLC25A3 SLC25A5 SLC25A6 SLC2A1 SLC3A2 SLIRP SND1 SNRNP200 SNRPD2 SNRPD3 SNRPE SOD1 SON SQOR SQSTM1 SRM SRP14 SRRT SSBP1 SSR1 SSR4 STAT5A STIP1 STMN1 STMN2 SUB1 SYNCRIP TAGLN2 TALDO1 TAP1 TAP2 TARS1 TBL1XR1 TCAF2 TCP1 TFG TFRC TGM3 THRAP3 TKT TLN1 TMA7 TMED10 TMED2 TMEM109 TMEM70 TNFRSF8 TOMM40 TP63 TPI1 TPM3 TPM4 TPP1 TRAP1 TRIM21 TRIM28 TUBB TUBB4B TUFM TXN UBA1 UBE2L3 UBE2N UBR4 UFL1 UGGT1 UPF1 USO1 USP11 USP5 USP9X UTP18 VARS1 VCP VDAC1 VDAC2 VDAC3 VIM VMAC VPS29 VPS35 WDR1 WWP1 WWP2 XPO1 XPOT XRCC5 XRCC6 YARS1 YTHDF2 YWHAB YWHAE YWHAG YWHAH YWHAQ YWHAZ ZBTB1 ZC3HAV1
Column: srep23530-s2.xls-Sheet1-Unnamed_2
Caption: Supplementary Datset 1

Paper: PMC4812247
